Paper: PMC8685430
Gene lists read by software from the paper's tables and supplementary files (Rummagene). Names were converted to human gene symbols, whatever the organism studied; row order is not kept.

Column: fphar-12-796628.nxml--Upregulated_gene_SYMBOL
Caption: were found from the list of eigenvector centrality in descending order, as listed in **Table 5**  Correspondence of top 15 compounds, target genes, and miRNAs based on eigenvector centrality within the predicted compound-mRNA-miRNA network of total flavonoids from Dracocephalum moldavica L. (TFDM)ESR1SYKALOX5KDRCDK1MPOFLT3IGF1RMAPTARPIM1HSD17B1DRD4PIK3CGADORA3
Genes (14): AQP1, C1QB, C1QC, CD163, FCGBP, HSPA1A, MIA, MYBPH, RNASE2, SIGLEC14, SLAMF8, SNX31, SPP1, VSIG4

Column: fphar-12-796628.nxml--Gene_symbol
Genes (15): ADORA3, ALOX5, AR, CDK1, DRD4, ESR1, FLT3, HSD17B1, IGF1R, KDR, MAPT, MPO, PIK3CG, PIM1, SYK
